Paper: PMC10588638
Gene lists read by software from the paper's tables and supplementary files (Rummagene). Names were converted to human gene symbols, whatever the organism studied; row order is not kept.

Column: Table_3.XLS-Comparison_probiotic_group-Preferred_Name; Table_3.XLS-Comparison_placebo_group-Preferred_Name
Caption: Click here for additional data file
Genes (962): AAK1, ABCF1, ABHD11, ABHD14B, ABI1, ACAA1, ACAA2, ACAD9, ACADS, ACAP1, ACIN1, ACLY, ACP1, ACSL1, ACTB, ACTBL2, ACTN4, ACTR2, ACTR3, ADA2, ADD3, ADH5, ADK, ADRM1, ADSS2, AGPAT1, AHCY, AHCYL1, AHNAK, AHSA1, AIFM1, AIP, AK3, AKR1A1, AKR1B1, AKR7A2, ALB, ALDH16A1, ALDH18A1, ALDH2, ALDH4A1, ALDH9A1, ALDOC, AMPD2, ANP32B, ANXA1, ANXA11, ANXA3, ANXA4, ANXA5, ANXA7, AP1G2, AP2A1, APBB1IP, APEX1, API5, APOA1, APOE, APRT, ARAP1, ARFGAP2, ARFIP1, ARHGAP1, ARHGAP17, ARHGAP18, ARHGAP30, ARHGAP6, ARHGDIA, ARHGDIB, ARID3A, ARPC2, ARPC3, ARPC5L, ASH2L, ATG7, ATIC, ATM, ATP1A1, ATP2A2, ATP5F1A, ATP5F1B, ATP5F1C, ATP5IF1, ATP5ME, ATP5PD, ATP6V1A, ATP6V1B2, ATP6V1D, ATP6V1E1, ATP6V1G1, BCLAF1, BLVRB, BUB3, C11orf58, C19orf53, C3, CA1, CA2, CACYBP, CAD, CALD1, CAND1, CAP1, CAPG, CAPN1, CAPN2, CAPRIN1, CAPZA1, CARHSP1, CASP1, CASP3, CAT, CAVIN2, CBR1, CBX3, CC2D1A, CCAR1, CCAR2, CCDC124, CCDC22, CCDC88B, CCS, CCT2, CCT3, CCT4, CCT5, CCT6A, CCT7, CCT8, CD14, CDA, CDC37, CDC73, CGGBP1, CHMP1A, CHMP1B, CHTF8, CLC, CLIC1, CLIC4, CMAS, CNDP2, CNOT1, CNP, COLGALT1, COMT, COPB1, COPB2, COPG1, COPG2, CORO1A, CORO1B, COTL1, COX5B, COX6B1, COX6C, CPNE3, CPT1A, CPVL, CRIP1, CRKL, CRLF3, CRYZ, CS, CSK, CSTF2T, CTBP1, CTPS1, CTSC, CTSG, CTSZ, CUL3, CUTC, CWC15, CYRIB, DARS1, DAZAP1, DCPS, DCTN1, DCTN3, DCXR, DDAH2, DDB1, DDOST, DDX1, DDX21, DDX23, DDX42, DECR1, DEF6, DEK, DGKA, DGKZ, DHX15, DHX9, DKC1, DLD, DLST, DMTN, DNAJB1, DNAJC13, DNAJC8, DNASE2, DOCK10, DOCK2, DOCK8, DOK2, DOK3, DPYD, DSTN, DTYMK, DUSP23, DUSP3, DUT, DYNC1H1, ECH1, EDC4, EDF1, EEF1A1, EEF2, EEFSEC, EFHD2, EFTUD2, EHBP1L1, EHD3, EHD4, EIF2S1, EIF2S2, EIF2S3, EIF3A, EIF3D, EIF3F, EIF3I, EIF4A1, EIF4A3, EIF6, ELANE, ELMO1, ELMO2, EMD, ENDOD1, ENOPH1, ENY2, EPB41, EPRS1, EPS15, ERH, ERP29, ERP44, ETF1, ETFA, ETFB, EXOC8, EXOSC10, EXOSC2, F13A1, FARSB, FASN, FBL, FBP1, FCER1G, FDPS, FEN1, FERMT3, FES, FGA, FGB, FGD3, FGR, FH, FHOD1, FKBP1A, FKBP2, FLII, FLOT1, FN3K, FN3KRP, FUBP3, G3BP1, GAA, GAPDH, GART, GBP1, GCA, GCDH, GCLM, GCN1, GDI1, GDI2, GET3, GFUS, GIT2, GLIPR2, GLRX, GLUD1, GLYR1, GMDS, GMFG, GMIP, GMPS, GNA13, GNL1, GOT1, GOT2, GP1BA, GP5, GP9, GPD2, GPX1, GRAP2, GRK2, GRPEL1, GSN, GSR, GSS, GSTO1, GSTP1, GTF2F2, GTF2I, GTPBP1, GYG1, GYS1, H1-0, H1-10, H1-2, H1-3, H1-4, H1-5, H2AC8, H2AX, H2AZ1, H2BC12, H3-3B, H4C6, HADHA, HADHB, HAGH, HARS1, HBA2, HBB, HBD, HCLS1, HDAC2, HDGF, HECTD3, HEXB, HINT1, HK3, HMGB1, HMGB2, HMGCL, HMGN2, HMOX1, HNRNPA0, HNRNPA1, HNRNPA2B1, HNRNPA3, HNRNPF, HNRNPH3, HNRNPL, HNRNPUL1, HNRNPUL2, HP1BP3, HPRT1, HPSE, HS1BP3, HSD17B10, HSD17B4, HSP90AB1, HSP90B1, HSPA4, HSPA5, HSPA8, HSPA9, HSPB1, HSPD1, HTATSF1, HUWE1, HYOU1, IARS1, IARS2, ICAM3, IDH1, IDH2, IDH3A, IGF2R, IKBKB, IL16, ILF2, ILKAP, IMMT, IMPDH2, INF2, INPP4A, INPP5D, INPPL1, IQGAP1, IQGAP2, ISG15, ITGA2, ITGA2B, ITGA6, ITGB2, ITGB3, KCTD12, KGD4, KHDRBS1, KIAA0513, KIF13B, KIF5B, KPNB1, KRT1, KRT2, KRT9, LAP3, LBR, LCP1, LDHB, LGALS1, LGALS3, LMNA, LMNB1, LMNB2, LRBA, LRCH4, LRPPRC, LRRC47, LRRC59, LRRK2, LSM2, LSM3, LSM8, LTA4H, LTF, LUC7L2, LYPLA1, LYPLA2, LYZ, MACROH2A1, MAN2B1, MAOB, MAP1S, MAPK1, MAPK14, MAPK3, MAPKAPK2, MAPRE1, MAPRE2, MAT2A, MAT2B, MAX, MCCC2, MCM4, MCM6, MCM7, MDH2, ME2, MEFV, METAP1, MFN2, MIF, MLKL, MMP9, MMRN1, MNDA, MPP1, MRPL11, MSN, MTA2, MTDH, MTPN, MTREX, MVD, MVP, MYH9, MYL9, MYLK, MYO18A, MYO1F, MYO1G, NAA15, NAMPT, NAP1L1, NAPA, NARS1, NBEAL2, NCKAP1L, NDRG1, NDUFA2, NDUFA6, NDUFA9, NDUFB4, NDUFS3, NDUFS8, NDUFV1, NEK9, NEXN, NFYC, NHERF1, NIBAN1, NID1, NIPSNAP2, NIT1, NIT2, NNT, NONO, NOP56, NOP58, NPEPPS, NPM1, NRGN, NSF, NSUN2, NT5C, NUCB1, NUCKS1, NUCLEOLIN, NUDC, NUMA1, NUP155, NUP93, NXF1, OAS3, OGFR, OSBP, OSGEP, OSTF1, OXCT1, OXSR1, P4HB, PA2G4, PABPC1, PACSIN2, PADI4, PAFAH1B3, PAK2, PARK7, PARP1, PAXX, PBDC1, PCBP1, PCK2, PDE5A, PDHB, PDIA3, PDIA4, PDIA5, PDLIM1, PDLIM7, PDS5A, PDXK, PEBP1, PF4, PFAS, PFDN1, PFDN2, PFDN6, PFKL, PFKP, PFN1, PGAM1, PGAM5, PGK1, PGK2, PGLS, PGLYRP1, PGM2, PGP, PHB1, PHB2, PHGDH, PHPT1, PIN1, PITHD1, PKLR, PKM, PLBD1, PLCB2, PLCG2, PLEK, PLPBP, PLXNB2, PML, PMVK, PNKP, PNN, PNP, POLR1C, POLR2E, PPA1, PPBP, PPIA, PPIB, PPIF, PPM1F, PPM1G, PPP1CA, PPP1CB, PPP1R7, PPP1R8, PPP2R1A, PPP5C, PPP6R1, PRAM1, PRDX1, PRDX2, PRDX3, PRDX5, PRDX6, PREX1, PRF1, PRKAR1A, PRKAR2A, PRKAR2B, PRKDC, PRMT5, PRPF19, PRPF3, PRPF6, PRPF8, PRPSAP2, PRRC1, PRTN3, PSIP1, PSMA3, PSMA4, PSMA7, PSMB1, PSMB10, PSMB2, PSMB3, PSMB4, PSMB8, PSMB9, PSMC1, PSMC2, PSMC3, PSMC4, PSMC5, PSMD12, PSMD14, PSMD2, PSMD3, PSMD5, PSMD7, PSMD9, PSMF1, PSPC1, PSTPIP2, PTPN1, PTPN12, PTPN18, PURA, PURB, PYGB, PYGL, PYM1, QDPR, QKI, RAB11B, RAB11FIP1, RAB1A, RAB21, RAB27A, RAB5B, RAB7A, RAC2, RAD21, RANGAP1, RAP1B, RARS1, RASAL3, RASSF2, RBM12, RBM14, RBM15, RBM25, RBM3, RBM39, RBM8A, RCC2, RCSD1, RENBP, RETN, RGS18, RHEB, RHOA, RHOG, RIC8A, RIPOR2, RNPEP, RNPS1, ROCK1, ROCK2, RPA1, RPL10A, RPL11, RPL12, RPL13, RPL14, RPL15, RPL18A, RPL19, RPL21, RPL22, RPL23, RPL24, RPL26, RPL29, RPL3, RPL30, RPL34, RPL35, RPL4, RPL5, RPL6, RPL7, RPL7A, RPL8, RPL9, RPS10, RPS11, RPS13, RPS14, RPS16, RPS18, RPS19, RPS2, RPS21, RPS23, RPS25, RPS26, RPS28, RPS3, RPS3A, RPS4X, RPS6, RPS7, RPS8, RPS9, RSU1, RTCB, RUVBL2, S100A4, S100A8, S100A9, SACM1L, SAE1, SAFB2, SAMHD1, SAR1A, SART3, SCFD1, SCP2, SDHA, SDHB, SEC22B, SEC23A, SEC24C, SERPINB1, SERPINB2, SERPINB8, SERPINB9, SF3A1, SF3A2, SF3B1, SF3B2, SF3B3, SFPQ, SFXN1, SH3BGRL, SH3BGRL3, SH3BP1, SH3GL1, SH3KBP1, SHMT2, SIPA1, SKAP2, SLAIN2, SLC25A24, SLC25A5, SLC4A1, SLFN5, SLK, SLTM, SMARCA2, SMARCA5, SMARCD2, SMARCE1, SMC1A, SMC3, SMCHD1, SMU1, SNAP23, SNAP29, SNAPIN, SND1, SNRNP200, SNRNP70, SNRPA, SNRPA1, SNRPD3, SNTB1, SNX2, SNX27, SNX3, SNX5, SOD1, SORD, SQOR, SRGN, SRI, SRM, SRP14, SRP68, SRP9, SRPRA, SRRM2, SRRT, SRSF10, SRSF2, SRSF3, SRSF4, SRSF5, SRSF6, SRSF7, SSB, SSBP1, ST13, STAT1, STAT6, STK10, STK4, STOM, STOML2, STRN, STX11, STX4, STX7, STXBP3, SUB1, SUCLG1, SUPT16H, SWAP70, SYK, SYNE1, SYTL1, SYTL4, TALDO1, TAOK3, TARDBP, TBC1D10C, TBC1D13, TBCB, TCERG1, TCP1, TES, TGFB1, TGFB1I1, THBS1, THEMIS2, THOC6, THRAP3, THYN1, TIMM44, TIMM9, TIPE2, TKFC, TLN1, TMOD3, TMSB4X, TNFAIP2, TNPO1, TOLLIP, TOP1, TOP2B, TOR4A, TP53RK, TPI1, TPM4, TPP1, TPR, TRA2B, TRADD, TREML1, TRIM25, TRIM28, TRIM58, TRIR, TSC22D4, TSN, TSNAX, TST, TTC38, TTLL12, TUBA4A, TUBB, TUBB1, TUBB4B, TUFM, TXN, TXNDC5, TXNRD1, U2AF2, UAP1L1, UBA1, UBA2, UBA3, UBA5, UBA6, UBA7, UBASH3B, UBE2M, UBE2N, UBE2V2, UBXN4, UFC1, UGGT1, UMPS, UQCRC1, UQCRC2, USP14, USP15, USP5, USP7, USP9X, VAMP8, VARS1, VASP, VAT1, VAV1, VCP, VCPIP1, VIM, VPS13C, VPS18, VPS33B, VPS35, VPS36, VPS4A, VTA1, VTN, VWF, WARS1, WAS, WASF2, WDR1, WDR44, WDR82, WIPF1, XPO1, XRCC5, XRCC6, XRN2, YARS1, YWHAB, YWHAE, YWHAG, YWHAH, ZAP70, ZC3H4, ZYX

Column: Table_4.XLS-DEPs_of_probiotics-Preferred_Name
Caption: Click here for additional data file
Genes (17): CHTF8, CTSG, EEF1B2, H1-2, H1-3, H3-3B, H4C6, HMGN2, MAPRE2, MYH9, NCK2, NDUFA5, PEBP1, PPIB, SH3BP1, SLC4A1, TIMM44

Column: Table_4.XLS-DEPs_of_placebo-Preferred_Name
Caption: Click here for additional data file
Genes (60): ABHD11, ACAA2, AKR1A1, ALDH2, ALDH9A1, ATP2A2, C11orf58, CALD1, CAVIN2, DUSP3, EEF2, EIF3I, EIF4A1, EMD, FCER1G, GP1BA, GSN, GSTO1, GTPBP2, H1-2, H2BC12, HMGN2, INF2, ISG20, ITGA2, ITGA6, MAT2A, MAX, MCM7, MYH9, MYLK, NACA, NBEAL2, NEXN, PDE5A, PLEK, PROS1, RAB10, RAB11B, RAB14, RAB1A, RANGAP1, ROCK2, RPL15, RPL23, RPL3, RPLP1, RPS16, RPS8, SASH3, SERPINB8, SRGN, SRSF5, THBS1, TMEM109, TMSB4X, TOR4A, TPP1, TRIM58, VTN
